Paper: PMC12498472
Gene lists read by software from the paper's tables and supplementary files (Rummagene). Names were converted to human gene symbols, whatever the organism studied; row order is not kept.

Column: 13059_2025_3823_MOESM1_ESM.pdf-17-Unnamed_7
Genes (7): INPP4B, CCSER1, RIPOR2, GPM6A, RUBCNL, PLXDC2, MCTP1
